Source: Rummagene, which extracts columns of genes from supplementary tables. Genes are given as human symbols even where the study used another organism, and not in the table's order.

Genes (8): CDK10, TP53, ACTB, RAF1, ABCB11, ABCB1, ABCC2, BID
Column: or-27-04-1266.nxml--Symbol
Caption: Specific primers were designed for CDK10, c-RAF, TP53 (p53), BID, ABCC2, ABCB1 and ABCB11 (**Table I**)  Primer sequencesCDK10ACTBRAF1TP53BIDABCC2ABCB1ABCB11

Paper: PMC3583593
